Paper: PMC10916307
Gene lists read by software from the paper's tables and supplementary files (Rummagene). Names were converted to human gene symbols, whatever the organism studied; row order is not kept.

Column: 12967_2024_4920_MOESM2_ESM.docx-3-Baseline_marker_levels; 12967_2024_4920_MOESM2_ESM.docx-4-Baseline_marker_levels
Genes (8): CCL2, CXCL10, IL10, IL2, IL4, IL5, IL6, VEGFA

Column: 12967_2024_4920_MOESM2_ESM.docx-7-Baseline_marker_levels
Genes (6): CCL2, IL10, IL4, IL5, IL6, VEGFA

Column: 12967_2024_4920_MOESM2_ESM.docx-8-Baseline_marker_levels
Genes (5): CCL2, IL4, IL5, IL6, VEGFA
